Paper: PMC9279491
Gene lists read by software from the paper's tables and supplementary files (Rummagene). Names were converted to human gene symbols, whatever the organism studied; row order is not kept.

Column: 41467_2022_31690_MOESM7_ESM.xlsx-Fig_6g-TransFac_analysis_Category_1_TFs
Genes (13): FOSL1, MYOD1, IRF4, ETV4, FLI1, EGR1, RUNX1, AHR, FOS, CEBPB, FOSB, JUNB, ETV5

Column: 41467_2022_31690_MOESM7_ESM.xlsx-Fig_6h-TransFac_analysis_Category_2_TFs
Genes (35): SMAD3, JUN, SMAD4, NFATC2, ETS2, CREB1, STAT1, SRF, ATF2, GATA2, CEBPA, ETS1, NFATC1, ELF3, NR3C1, RXRA, STAT6, TFAP2A, JUND, TFAP2C, ATF1, STAT3, RUNX2, SP1, ESR1, YY1, SP3, TP53, ELK1, FOSL2, ELF1, RELA, AR, CEBPD, HIF1A
